Paper: PMC4751872
Gene lists read by software from the paper's tables and supplementary files (Rummagene). Names were converted to human gene symbols, whatever the organism studied; row order is not kept.

Column: v1.xml-Table_5-Gene
Genes (10): IL6, MTHFR, VCAM1, SOD2, HMOX1, NOS3, AS3MT, ICAM1, CBS, CYBA
